Paper: PMC3836709
Gene lists read by software from the paper's tables and supplementary files (Rummagene). Names were converted to human gene symbols, whatever the organism studied; row order is not kept.

Column: pgen.1003947.s017.xlsx-supplementaryTable4_csv-Unnamed_3
Caption: region with a gene sequence identified 238 previously unannotated DUX4-activated promoters for human genes (**Table S4**)  DUX4-bound regions used as previously undescribed alternative promoters for annotated genes (see Methods). We note that HEY1 does not appear in this list for technical reasons, because several intervening exons are spliced between the DUX4-bound repeat and the annotated gene, so that no 100 bp sequencing read directly joins the repeat and HEY1.(XLSX)  Click here for additional data file
Genes (238): ACAP2, ACTN2, ADGRA3, ADK, AFG2A, AGO2, AGPS, AGXT, AHCYL2, ALG13, AMACR, APBB1, AQR, ARF3, ARHGAP26, ARPC4-TTLL3, ART3, ATF7IP, AUTS2, BASP1, BCL2L2, BCL2L2-PABPN1, BICC1, BUD31, BZW2, C1D, C21orf91, CARMIL1, CCND3, CCNJ, CCNY, CDK13, CEP162, CFAP44, CHM, CLIP4, CLK1, CNTNAP2, COG5, COL28A1, COP1, COPS2, COX7A2, CPED1, CRNKL1, CRPPA, CSDE1, CSNK1G3, CTNNAL1, CTNNBL1, CWC15, CYP2C18, CYRIB, DBNDD2, DCAF16, DDX10, DERA, DHX40, DLL1, DNAH3, DNAJC1, DNAJC6, DTNA, DTWD2, DYNC1I2, DYNC2H1, E2F6, EFR3B, EIF3H, ENTREP1, EPB41L5, ERMP1, FAM168B, FAM174A, FAM53A, FAU, FGGY, FHAD1, FNBP1L, FUT8, FXR1, FYTTD1, GART, GFPT1, GNB1, GPR35, HINT1, IGF2R, IMPG2, INVS, ITGBL1, JARID2, KDM4D, KDM4E, KMT2E, LEUTX, LINGO2, LRPPRC, LRRC69, LTF, LTN1, LYPD6B, MACF1, MAN1A2, MAPRE3, ME3, MELK, MFAP5, MICU1, MICU2, MRAP2, MSANTD3, MSI2, NAALADL2, NALCN, NANOGNB, NCAPG2, NCOR1, NDEL1, NDUFAF2, NEDD4, NEGR1, NFYA, NRF1, NSD1, NSMCE2, NT5C1B, NT5C1B-RDH14, NUDT5, NUP153, ORAI2, OSBPL9, OXSR1, PABPN1, PAWR, PBX3, PCBP2, PDE4D, PDE8A, PELI2, PHAF1, PHTF1, PIGK, PLPPR5, PLSCR1, POLA1, PPCS, PPP1R9A, PRAMEF1, PRAMEF12, PRAMEF7, PRAMEF8, PSMC6, PSMD1, PTGER3, PTP4A1, PTPRA, PUM3, RAB8B, RAP1GDS1, RAPGEF4, RBBP6, RBM26, RBP1, REC114, RFWD3, RGS22, RHOBTB1, RICTOR, RNF144B, RNF20, RNGTT, RPL39L, RTF2, RYK, SAP30BP, SEC22B, SEL1L, SH3KBP1, SHQ1, SLC34A2, SMARCD1, SOX5, SPOPL, SPTY2D1, SRP19, SRSF8, SSBP2, ST8SIA1, STAG1, STIM2, STK3, SUMO1, SYNE2, SYNJ1, SYS1, TARS1, TASP1, TBC1D31, TCEA1, TFE3, TFPI, TFRC, THOC5, TIPARP, TLE1, TMED4, TMEM185A, TMEM87A, TRIM23, TRIM43, TRIM43B, TRIM49B, TRIM51G, TRIM64B, TRIP12, TRIP13, TRPC1, UBN2, UBTD2, UNC80, USF3, USP22, USP25, USP46, VAV3, VEPH1, VRK2, VTI1A, WDR1, ZC3H11D, ZNF214, ZNF217, ZNF385D, ZNF705A, ZNF705G, ZSCAN5B, ZZZ3
